Paper: PMC3696109
Gene lists read by software from the paper's tables and supplementary files (Rummagene). Names were converted to human gene symbols, whatever the organism studied; row order is not kept.

Column: pone.0067360.pdf-4-Gene_symbol
Genes (8): B2M, YWHAZ, G6PD, GAPDH, ACTB, TBP, RPL13A, HPRT1

Column: pone.0067360.pdf-8-GeNorm; pone.0067360.pdf-8-DCt_method
Genes (7): TBP, RPL13A, GAPDH, G6PD, B2M, ACTB, YWHAZ

Column: pone.0067360.pdf-8-BestKeeper
Genes (7): ACTB, HP, YWHAZ, GAPDH, RPL13A, G6PD, B2M
